Source: Rummagene, which extracts columns of genes from supplementary tables. Genes are given as human symbols even where the study used another organism, and not in the table's order.

Genes (9): MCOLN1, ORAI1, TRPC3, TRPC6, TRPM7, TRPM8, TRPV1, TRPV5, TRPV6
Column: fendo-15-1450328.nxml-Table_1-Channeltype

Paper: PMC11335502
